Paper: PMC7968371
Source: Rummagene, which extracts columns of genes from supplementary tables. Genes are given as human symbols even where the study used another organism, and not in the table's order.

Column: Table_1.xlsx-Table_S2-Hugo_Symbol
Caption: clinical and genetic factors (multivariate HR, 1.85 [95% CI, 1.07–3.18]; P = 0.03) ( **Table S3**)  Click here for additional data file
Genes (11): TERT, ATRX, NF1, EGFR, PTEN, IDH1, PDGFRA, TP53, PIK3CA, FGFR1, BRAF
